Paper: PMC12041511
Gene lists read by software from the paper's tables and supplementary files (Rummagene). Names were converted to human gene symbols, whatever the organism studied; row order is not kept.

Column: 41467_2025_59369_MOESM1_ESM.pdf-2-CFAP77
Genes (9): CFAP58, DRC2, CFAP91, CFAP20, CCDC40, DRC1, CFAP184, CCDC39, DRC4

Column: 41467_2025_59369_MOESM1_ESM.pdf-2-FAP77_2
Genes (9): DRC1, DRC4, ENKUR, CFAP184, MNS1, IQUB, CCDC40, CCDC39, VPS25
